Paper: PMC7360768
Gene lists read by software from the paper's tables and supplementary files (Rummagene). Names were converted to human gene symbols, whatever the organism studied; row order is not kept.

Column: 42003_2020_1097_MOESM5_ESM.xlsx-Sheet1-Unnamed_0
Caption: Supplementary Data 3
Genes (1321): OLFML2B, STARD13, C3orf52, LPA, RUSC2, TRIP13, BATF3, RTN2, SEPTIN3, ZPBP2, ADAMTS1, KRT7, DNMBP, IL26, PYGO1, NPAS4, BCL6, THEM5, PLS3, SUSD1, HRH4, ADAM23, TK1, SMIM10L2A, GZMA, LAG3, TSLP, EPHB4, HLA-DPA1, SIM1, GUCY1A2, EPPK1, OPHN1, HDAC9, LMTK1, TSPYL5, PATJ, OR10G2, SKA3, WNT2B, WDR31, CXorf58, ENPP3, RGS6, CYP7B1, DLGAP5, GJB2, PMEPA1, ROR2, WNT5A, ZNF208, ECT2, ARHGEF37, BGLAP, GLIPR1L1, PACSIN1, STOX2, GPR27, MND1, GGH, GAD1, LINGO4, TPX2, CRIM1, CRISPLD1, ITGA1, LAMA2, NPHP1, GPR183, VAV3, RAB11FIP5, SMAD6, PRELID2, FAXC, CD300C, SV2B, ALOX5AP, PDGFRA, PLEKHA1, GPR153, CHN2, IFI27, ASB9, SHTN1, ZNF329, PTPN3, DYNC2H1, NOVA2, ADGRE1, C2orf15, CD27, USP46, DDIT4L, KIF14, NEO1, CFH, COX6B2, ZFP2, SHROOM1, ANKRD55, SCAMP5, BUB1B, IFI44, IL11RA, PRG4, ZFHX3, FCRL1, SLC7A8, COL5A1, C2orf72, CMPK2, FADS2, TMPRSS11B, SPTB, FA2H, SOX6, SHB, DSCC1, KRT1, CCR9, SPATA22, POPDC3, PAWR, NR4A3, EFCAB12, KLHL34, CCR6, AUTS2, ENTREP1, CPNE7, LEF1, ANKRD6, ADARB2, MYL9, SFTPD, FGF9, TLL1, MT1E, FBXO15, VSIG2, KCNQ3, ABTB3, VIPR2, FGD4, H2AC13, CFI, LIFR, GPR55, CCDC80, CXCL10, TNFSF9, LENEP, TMEM44, SPEF2, CYP11B1, TBXAS1, PPFIA4, TCF7, DMGDH, DNAAF19, F2R, NFIX, CCL20, SGMS2, KITLG, EFHD1, IGSF3, CCNA1, AOAH, EPB41L1, IL23R, HLA-DQB2, HLA-DRB1, TRIQK, S100Z, IGSF9, H3C7, IGFBP2, IKZF2, SEC31B, TCEAL4, CDC6, HOXB5, PTGS2, CACNG8, ITIH3, ILDR1, LCN10, GJC3, NECTIN3, LARGE1, CEP55, TRPV6, ASPM, CXCR6, AK4, FOXM1, B3GALNT1, SLCO4C1, CA8, CCR1, PRSS2, ENPP6, PAX5, OSBPL1A, REG4, C12orf75, TFAP2E, SIGLEC10, EPHB6, ATP10B, ZC3HAV1L, AKAP6, STEAP3, ENAH, CXCL6, IRAG2, CA10, EDA, WDR64, CDCA5, NTSR1, ST6GALNAC2, ACOT12, BEND6, MYO1B, ZNF683, OR8S1, COL5A3, FAM3B, DERL3, CDO1, PMCH, CRLF1, LGSN, EPB41L2, EVC, MS4A6A, PSG3, SLC16A10, RIN3, AEBP1, PALLD, PLEKHA5, HSPG2, ATP1B1, CDH1, PIR, OR2B6, SCN4A, CR1, TAFA1, GRIK1, KY, BCAT1, SPATA3, PTPRO, CBX2, PRAP1, TIGIT, CLSPN, CDKN1C, HS3ST3A1, MAML3, ZBTB18, OR52N4, ANLN, TYRO3, SEPTIN10, IL17F, SLC40A1, LONRF2, UCHL1, GRHL1, TUB, CAMKK1, AIG1, ZNF443, STC2, DMXL2, TOGARAM2, TNFSF13B, BEND4, SPC25, GPR18, FAM153A, CFAP20DC, ADGRG1, RGS9BP, NEXN, KIF4A, AURKA, PPBP, CREG1, MGST1, TLR7, ZNF682, EPHX2, IKZF3, GREM2, ESR2, ITGB8, CRLF2, SLC28A3, MET, SMIM10, ZSCAN18, ZNF571, SLC44A3, MMRN1, KCNH8, TNIP3, PLCH2, GALNT9, NEDD4L, TCN2, HOPX, LZTFL1, HMCN1, PLAAT2, DRD3, TCHH, DEPDC1, TMEM163, TLCD4, DGKI, BTG4, FLT1, RASGEF1B, ERICH4, ENPEP, TERT, SARDH, PKHD1, C3orf70, CCR7, FCRL2, PALD1, PPARG, SPINT1, PAK3, ATP9A, SH3RF3, OLAH, FAM171B, WNT5B, TMC1, NCKAP5, DTL, MKI67, VNN1, PRTFDC1, TMEM59L, EPHB1, STYK1, AIM2, CHST10, CD86, PDLIM1, GRAMD1C, LRRC2, RAPGEF4, MEIS1, NHSL2, IL21, ARHGEF25, UBE2C, H3C8, TSPAN13, GNLY, DLL3, UGGT2, CCNB1, CA11, GAL3ST4, JCAD, TMEM98, PTPRK, LSR, FLT4, IL33R, KCNMB1, FERMT2, ME3, FAM78B, ZNF844, RBM20, HPGDS, ZNF439, BUB1, ADGRB3, LRRC32, HSD11B1, OAS3, PROK2, KRT72, CMKLR1, NKG7, FGFR2, PPP1R14C, EVPL, ANKRD18A, GREB1, DOCK6, CACNA1D, SOX13, DPF3, RASGRP3, LGALS12, SCML1, CROCC, KIF15, MID2, AMZ1, CALHM1, LATS2, HAPLN3, MMP17, ADORA1, FAT1, EFNA1, SH2D1B, NALF2, ELOVL6, CFAP58, GCNT4, HSPA2, ID3, SCCPDH, C8G, HRH2, HECW1, MYB, KIAA0319, CFAP95, EZHIP, KIF18B, DEPDC1B, EBF3, KIF5C, BHLHE22, ZNF10, LGALSL, CLGN, FZD1, LAMA3, TMT1A, PIK3R6, CPLX1, IFI6, LCA5, KCTD12, SLC34A1, TRPA1, ZNF835, PXDC1, CPAMD8, ARHGEF40, ACTRT3, PDE4D, ZNF347, CACNG7, TCN1, PRDM5, RND3, PECAM1, LGR4, CALHM3, B4GALNT1, DNM1, RRM2, ANXA1, JAKMIP3, CA6, HK3, ASIC4, TCERG1L, NHERF2, BATF2, OGFRL1, CYB561, VWA1, SKA1, BCL2L2, ZNF540, RCN3, FREM2, SELP, HHLA2, THAP10, NEK2, NMUR1, CALY, SERPINB6, TAFA2, ERICH2, ALDH2, CENPA, TENM3, FAM169A, CHRNA6, KRT86, GOLGA6L9, RAD54B, LGMN, TTC7B, LAMC3, RUMY3, POU2AF1, F2RL3, FBXO43, ARHGEF12, GPR142, RGPD1, LHX1, RBM11, B3GAT1, CYP2A6, MAP7, C8orf88, E2F8, ZEB2, ABLIM2, MAGI1, NMU, LONRF3, ADTRP, KIF4B, OR13A1, HTR2B, LIF, PRKCE, CASR, TP53I11, LAPTM4B, UBE2E2, PHYHIP, IL13, LGR6, P4HA2, PLAAT3, NTM, CLU, NSUN7, HLA-DOA, ZNF284, C1orf21, ZNF223, WSCD2, GRIK5, KCNG1, SELL, OLFM1, ADAMTS4, BMP2, MEGF6, ITIH4, GOLIM4, ZNF607, CLDN5, IL17RB, FOXA2, CXADR, CXCL2, TNFRSF8, HRH1, NCAM1, CALD1, LRG1, NGFR, GFPT2, CLDN1, FAM111B, HMGN5, DHRS3, GAL3ST2, PKMYT1, DHRS2, DOCK3, NEFL, CEACAM4, RMDN2, BACE2, ESCO2, ZNF563, RAB39A, B3GALT2, RORC, DLEU7, FAM124A, SIGLECL1, ALCAM, CITED4, CCNI2, STK32B, CRYBB1, CD300LD, EHD3, SPRED1, FBN1, SCIMP, RUMY2, TNFAIP2, ZCCHC18, ARFGEF3, COLGALT2, PTGER3, C6orf58, ENOX1, AMOTL1, PNMA6A, ASCL2, XPNPEP2, CRPPA, TMEM37, PAK6, AREG, MSC, C3, TOX2, TNFSF12-TNFSF13, RGS18, PCDHGA5, NECTIN1, CLMB, CACNG6, RUMY1, KIAA1549L, KLHL3, NUAK1, TSHZ3, CD300A, CX3CR1, GLB1L3, DAPK1, SORL1, GJA10, RPL39L, DTHD1, ZNF799, NAP1L3, LRTM3, NOTUM, HDGFL3, GLB1L2, CCNB2, ZC3H12C, SLC22A3, GPR157, ASGR1, ITPKA, INSRR, HLA-DRB5, SPAG6, JAKMIP2, TIMD4, PTGIS, SBF2, TPO, LCN6, ANKK1, CCL27, GRM8, HMSD, KLHL4, ME1, HS3ST1, SMPD3, HKDC1, PRSS3, ITGA9, IFNGR2, TLCD5, PLK1, LRRC18, ZNF365, PLPP2, HACD1, CHST15, DNAJC5B, ESAM, UTS2, ZBED2, TMEM108, ZSWIM5, UNC45B, TNS1, AARD, PLA2G4E, IFIT3, PLTP, CBFA2T3, GFRA2, S100P, GH1, CRACD, RAB32, TGFBR3, TBC1D12, DBH, APBA1, CCL17, TMEM45A, APOC1, PRELID3A, CCR5, SCARB1, FAM149A, MIA2, BFSP1, CALR3, MFSD6L, CXCR5, CCL4L2, POLQ, LTK, C2CD4B, GCSAM, CKAP2L, IFIT1, IL10, GPA33, SGPP2, MMP21, CDC25A, NIPAL1, VCAN, CYP19A1, CHDH, C19orf84, KSR1, LEUTX, THY1, CXCL1, CERCAM, CD8B, CA3, IGF1R, VSIG1, DLL4, HCK, HLA-DQA1, NOXA1, EPAS1, MTCL1, ATRNL1, FADS1, SLC6A3, PPEF2, H3C2, CD38, PADI4, RNF183, TEC, CECR2, LTBP3, MYBPC2, TOP2A, MYO16, ITGB1, CMKLR2, PITPNM2, CCDC87, IL1R2, BAHCC1, CDKN3, AKAP5, MOCOS, DNAH8, ANKRD50, ODAPH, FOXA1, EPHX4, CPQ, NELL2, FAM241B, DZIP1, FAM9B, BTNL9, EVC2, RTKN2, NRCAM, TTBK1, LAMC2, STARD8, SH2B2, ACTN3, SHISA3, ENTREP2, CPNE2, ASPNAT, CLNK, MAOA, ANPEP, GABARAPL1, MCOLN2, THEMIS, JUN, HMMR, MYO7A, LHFPL6, NTN4, CPA5, DNAJC12, NCAN, GRB10, TPM2, CTTNBP2NL, RGMB, LRRC49, OBSCN, ITGB3, BEX3, RYR2, FREM3, LURAP1L, APOA2, PRUNE2, NR4A2, POPDC1, TNS3, CAVIN1, MATN4, IL7R, CATSPERT, CDC20B, RUMY4, RORB, RIC3, SLC13A5, PTMS, POU5F1B, CPNE8, XKRX, C7orf57, HIGD1C, WDR72, KIF7, PLCH1, GPR160, ERC2, PCBP3, SCN2A, SEMA5A, KIF11, TCEAL3, ZNF442, VLDLR, ACAN, PAPPA, HMHB1, ZNF709, GGT7, FRK, LAYN, CXCL8, CARMIL1, DMC1, CCND1, GJA3, ZWINT, KRT81, PLCG2, MEF2C, PDK4, COL24A1, NAPSA, PLEK, APOD, CLC, PTPN20, PLEKHG3, PLXND1, SFTPA2, SNCG, MYO18B, SMOX, FRY, AR, DNAAF4, CMTM8, SYTL2, DIAPH3, TEDC2, KIF2C, MXD1, CEACAM8, FGF2, KIFC1, PTPRR, ABCD2, SLC12A8, SPARC, PLG, KCTD3, DACT1, NCS1, NCAPH, LYN, OTOF, SLC14A1, STON1, SYK, TP63, CSF2, GPC2, RHOBTB1, H1-0, SHCBP1, FCER2, LIM2, ANXA9, LMO4, TLR4, HOOK1, LRIG3, SNCA, PCSK6, WWC1, MAPK10, OR56B4, GPR141, TP73, GPRC5C, USP18, BIRC5, FHIT, PTPRD, GNG8, CCR8, CCL23, TRPC1, ANK2, PEX5L, WDR86, STPG2, TNNT3, RBMS3, TGFA, MYBL2, TNFSF11, FN1, NANOS2, AASS, HOATZ, SIK1, KIF23, MERTK, NPIPB9, HOXB9, RTP5, MELTF, PRSS57, CDK1, CLEC7A, TANC2, IFIT1B, KL, SLC6A20, GPR161, TBX20, FAM110C, MPL, WHRN, SCGB1A1, SEPTIN4, SSTR3, FABP5, FOXP3, COL5A2, IPCEF1, BCL6B, NPIPB6, ENPP2, NAV2, UPB1, COL6A5, HSD3B7, LRRTM3, TICRR, PCLAF, TTC24, TYMS, EHHADH, CSF3R, CDCA2, SOWAHD, ASTL, ITPRIPL2, CUX2, ESPL1, SKIDA1, MX1, CNKSR1, SUSD4, TWIST1, PON2, IL36G, MRC1, MCF2L, CD200R1, IGFBP4, DISP3, IER5L, SCUBE1, NCF1, IL13RA1, FSTL1, FCGRT, CRIP3, IFIT2, ICA1, VEGFA, HOXB6, NR5A2, LHFPL2, STOM, KIAA0408, NFIA, GAGE10, WDFY4, NKAIN1, SYNE2, QPRT, CCL4L1, ITGA6, FCRL3, CDCA3, CRMP1, THBS1, SYTL5, RBPMS, KCNQ1, PRKCZ, CSF2RB, ZNF69, ZBTB10, KIF20A, DHCR24, STEAP1, CPEB2, KLRB1, CAMSAP2, ERBB3, CCNA2, HLA-DQA2, OASL, RAPH1, IL4I1, NFIB, GNB3, GABRB2, CDT1, S1PR5, IFI44L, F2RL1, SAMD12, PHGDH, GLDC, RASSF6, RIMKLA, OR56B1, FERMT1, FBLN7, P2RX6, PPM1L, RAB3B, CIMIP2A, PNOC, ADRB1, CREB3L3, KCP, SLC5A2, HLA-DPB1, PROCR, GPRC5A, ELOVL4, FAM114A1, CCDC89, LEFTY1, INA, SGK2, HJURP, TRIM2, NPM2, KIF19, GSDMA, NECAB1, MGAT3, LEMD1, HLX, CPM, LRP12, MAMLD1, CCL3L1, PRRG2, ARHGAP6, LRRC70, FFAR2, MEOX1, APBA2, TEX29, PKIG, ZNF677, TLE2, CPLX2, PLIN5, KCNJ9, PTPN13, CDC20, TTLL2, NR4A1, TPD52L1, GNB4, SIRPD, CDC14B, SHISA2, APOBEC3B, F5, PMEL, IFNG, ALKAL2, TRNP1, MAGI2, DMD, PHLDB2, HLA-DRA, CDCA8, MCM10, ETV1, EFNB1, CYP4F22, BMP4, CA2, SPTA1, IL12A, GTSE1, GATM, NT5DC2, SLC6A9, KYNU, IL36R, DBNDD2, SLC47A2, NRP2, MARCHF3, CPE, ID2, SOBP, CATSPERB, ZNF573, NRIP3, FAM167A, TEX14, RHOXF1, TMEM71, NEU4, ST6GALNAC1, PRSS22, ADM, CA13, PTN, KCNJ2, SELE, IGLON5, ORC1, ASCL3, USH2A, ASIC1, TRIM58, IGLL1, MFSD2A, FNBP1L, ABCA9, SCTR, AWAT1, IKZF4, OGDHL, EXO1, LAMB3, CXCL3, TARP, AHI1, PRSS1, IL5, PROM1, PDZD4, PTGDR2, PEG10, NREP, FGFBP2, STXBP5L, TROAP, CRHBP, SYT4, C2CD4A, FAM13A, CD40LG, PRR5L, CYBRD1, ISL2, LRP4, OR2W3, TIGD4, CIMIP5, CNKSR2, TCEAL1, NCR1, SYNJ2BP, PAX2, TENM4, PCDH18, ENO4, LRATD2, TRIM43, TNR, FFAR3, SLC1A1, IL22, SPOCK1, SLC17A7, CD70, SOX5, CDH4, ZCCHC14, PLD1, AIRE, DAPK2, DENND5B, ATP8B4, REM2, PRR36, ZDHHC23, MMP2, PTPRM, FBXO16, WDFY3, CCNO, CLIC6, ONECUT2, SYT6, FSIP1, NCAPG, ANXA3, DUSP2, HTR1F, ACOT7, IL4, MBOAT2, ADA, COL6A2, CALCRL, GAS2L3, PI16, E2F5, ZC4H2, IL6, PLAU, NTRK2, UGT2B28, TSPAN2, BRINP2, SESTD1, DBNDD1, RNASE6, DACT2, ABCB1, IL17A, CDCP2, C20orf202, GADD45G, CLIC4, ZNF491, LHCGR, CXCL5, ADAD2, SCIN, CYP2W1, TULP2, CDK14, CPS1, TUBB4A, RSPO4, RSAD2, LANCL3, ADCY1, NEBL, KIF26A, PCSK5, PBK, G0S2, MYO3B, CRACDL, PLGLB2, IL17RE, CCDC85A, AURKB, PTGIR, CEP112, SPAG5, XK, EEPD1, CEND1, TXK, LTBP1, ADAM29, SMAD1, CYP2B6, CDC25C, RPRML, TTK, LPAR4, RASSF4, SPTLC3, NLRP7, NUGGC, PKD1L3, SLC25A27, ATOH8, TNFRSF19, TSKU

Column: 42003_2020_1097_MOESM6_ESM.xlsx-Sheet1-Genes_upregulated_in_Tregs_and_CD27_CD70-Tregs
Caption: Supplementary Data 4
Genes (30): GPA33, F5, IKZF2, TIGIT, CEACAM4, CXCR6, TAFA2, SGPP2, TMT1A, UTS2, SESTD1, FCRL3, ATP1B1, RTKN2, GCNT4, SLC14A1, FOXP3, CSF2RB, CDK14, ZCCHC14, FCRL1, CCR8, ID3, SELP, SMPD3, TIMD4, RBMS3, PI16, VAV3, IKZF4

Column: 42003_2020_1097_MOESM6_ESM.xlsx-Sheet1-Genes_upregulated_in_Tregs_and_CD27-CD70_Tregs
Caption: Supplementary Data 4
Genes (12): CCR9, NEDD4L, H3C7, ITGB1, MKI67, HLA-DRA, AIM2, CCR6, MYB, HRH4, H3C2, ARHGEF12

Column: 42003_2020_1097_MOESM6_ESM.xlsx-Sheet1-Genes_upregulated_in_Tconv_and_CD27_CD70-Tregs
Caption: Supplementary Data 4
Genes (17): PECAM1, NELL2, SBF2, DHRS3, NEFL, SLC40A1, MID2, HOOK1, NAP1L3, TCF7, ANKRD55, FHIT, NECTIN3, SCML1, EPHX2, PCSK5, DACT1

Column: 42003_2020_1097_MOESM6_ESM.xlsx-Sheet1-Genes_upregulated_in_Tconv_and_CD27-CD70_Tregs
Caption: Supplementary Data 4
Genes (37): PLEK, SYTL2, PRR5L, USP46, TSPAN2, THEMIS, ID2, STOM, GZMA, NKG7, MCOLN2, PTPRM, PTPN13, CYB561, APBA2, CD300A, GPR160, AOAH, ANXA1, IFI44L, ADAM23, HDGFL3, CFH, CD200R1, TARP, NEO1, GNLY, CD40LG, ABCB1, CR1, TMEM71, CX3CR1, ST6GALNAC1, IL7R, B3GALT2, PDZD4, KLRB1
